Source: Rummagene, which extracts columns of genes from supplementary tables. Genes are given as human symbols even where the study used another organism, and not in the table's order.

Genes (19): PTPRD GRK1 MMP8 GRN SIGLEC1 DEFA1 ELANE IFI44L MPO TRIM2 TMEM59 IFIT1 IFIT3 TP63 IFI44 IFI27 IFI6 SERPINA7 DEFA4
Column: v1.xml-Table_1-Gene_ID

Paper: PMC7920409
